Paper: PMC5716605
Source: Rummagene, which extracts columns of genes from supplementary tables. Genes are given as human symbols even where the study used another organism, and not in the table's order.

Column: pone.0187118.s003.xlsx-Sheet1-Top_50_upregulated_genes_cMSC
Caption: types. The top 50 differentially expressed genes can be found in the supporting information (**S1 Table**)  Top 50 differentially expressed genes between kPSCs and cMSCs.Quantile normalized average signals are shown. Abbreviations: kPSC: kidney cortex perivascular stromal cell, cMSC: kidney capsule-derived mesenchymal stromal cell.(XLSX)  Click here for additional data file
Genes (46): AK3 ANKRD37 ASAP3 ASS1 C1R C1S CCDC80 CCN4 CCNY CEBPD CLEC16A COA5 CRABP2 DCN DPP4 DUSP22 EPHA4 FAM20A FAM20B FLRT2 FOXC1 GFOD1 GLS GPC6 HOXA5 IL20RB KANSL3 KLHDC2 MFAP4 MXD4 NAB1 PLAAT4 PLCE1 PLD3 PROS1 RAB31 RPL15 SCRN1 SLC12A8 SORCS2 SPRY1 TMTC1 TNFRSF1A TRO ZFP36L1 ZMIZ1

Column: pone.0187118.s003.xlsx-Sheet1-Top_50_upregulated_genes_kPSC
Genes (47): ADAM19 ATP8B1 CCDC167 CCDC81 CD59 CEMIP2 CLIC1 CNTN1 COL7A1 COX17 COX20 DNAJB11 EDN1 ENO2 ESYT1 FST GATAD2A HES4 IGFBP7 KHDRBS3 KRT34 LRRC38 MAP3K7CL MAP4K2 MARCHF4 MIF NES NTF3 NTN4 P3H4 PHLDA2 RCAN1 RRP7A SEC14L1 SEC61G SERPINE1 SLC16A3 SLC2A1 SPCS3 SPHK1 TAGLN2 TNFRSF12A TNS1 TRAM2 TXNDC17 WSB2 ZNF593
